Paper: PMC4686144
Gene lists read by software from the paper's tables and supplementary files (Rummagene). Names were converted to human gene symbols, whatever the organism studied; row order is not kept.

Column: v1.xml-Table_1-Gene_symbol
Genes (48): CCL5, CCR5, CCR6, CD160, CD244, CD58, CD63, CD74, CDKN1A, CFH, CLECL1, CTSW, CX3CR1, CXCR3, CXCR5, DUSP4, DUSP5, FAS, GZMA, GZMB, GZMH, GZMK, HLA-DPA1, HLA-DPB1, HLA-DRA, HLA-DRB1, IFNG, IL10RA, IL2RB, KLRC1, KLRF1, KLRG1, LGALS3, LY96, MAF, MAP3K5, NCR3, NOD2, PRF1, PTGER2, RGS1, S100A4, SLAMF1, STAM, TBX21, TNF, TNFRSF1B, TOX
